Gene lists read by software from the paper's tables and supplementary files (Rummagene). Names were converted to human gene symbols, whatever the organism studied; row order is not kept.

Genes (6): SLC4A7, MAP3K1, COX11, LSP1, FGFR2, TOX3
Column: v1.xml-Table_1-Gene; v1.xml-Table_3-Gene; v1.xml-Table_4-Gene

Paper: PMC3272480
